Paper: PMC5742265
Gene lists read by software from the paper's tables and supplementary files (Rummagene). Names were converted to human gene symbols, whatever the organism studied; row order is not kept.

Column: Table1.DOCX-0-Collection
Caption: Ten collections of RSSC isolates were defined for our genetic studies (Table **S1**)  RSSC strains used in this study and corresponding phylogenetic and genotyping data  Click here for additional data file
Genes (7): C12orf57 C2 C4A C5 C6 C7 C9
